Gene lists read by software from the paper's tables and supplementary files (Rummagene). Names were converted to human gene symbols, whatever the organism studied; row order is not kept.

Genes (213): A4GALT, ABHD17A, ACSF3, ACTRT2, ADAMTSL2, ADRA2C, AGAP3, AGO2, AIRE, ANKRD11, AP5Z1, ARHGAP9, ARHGEF19, ARID5B, ARRDC2, ASXL2, ATP6V1H, BACH1, BATF, BCAN, BCL11B, BCL3, BIN2, BRSK2, C1orf210, CABIN1, CACNA1A, CACNA1H, CASR, CCDC88C, CCND3, CD320, CDK2AP1, CDR2, CELF5, CELSR1, CFAP46, CHST12, COL18A1, COL23A1, COL6A2, CPA1, CPNE5, CPT1A, CROCC, CTTNBP2, CXorf49B, CYBC1, CYP1B1, CYREN, DCHS2, DDB1, DENND3, DLGAP2, DMD, DUOXA2, EDN3, EFNA2, EFNB1, EIPR1, ENTPD8, EPHA2, ETV7, EXOC3L4, FAAP20, FAM9A, FBXL14, FCGR1A, FERMT3, FGD2, FGD3, FGFRL1, FOXA2, FOXB2, FOXD2, FOXL1, FOXP4, GAGE12F, GAGE12J, GAGE2A, GDI1, GP6, GPR20, GPSM1, GRAMD4, GRIN1, GSDMD, H4C9, HABP4, HEXD, HHEX, HOXA7, HRCT1, HS6ST1, HSH2D, IER5, IFFO1, IL17REL, JAG2, KCNG2, KCNJ12, KCNQ2, KIAA1217, KIF1A, KIF25, KNDC1, L1CAM, LONRF3, LSP1, MAD1L1, MAFA, MAG, MAGED4B, MAN2B1, MAP3K8, MEIS2, METRNL, METTL22, MGAT3, MLNR, MPIG6B, MRTFA, MUC2, MUC5B, MYO9B, MYOG, MYZAP, NAALADL1, NAV1, NFATC1, NIBAN3, NKX2-3, NOC4L, NR2F1, NR2F2, NRROS, OSM, OSR2, OTX1, OXCT2, P2RX1, PDE9A, PDXK, PHYHIP, PICALM, PIP5K1C, PLEC, PLXNB2, PMAIP1, PNMA8B, PON3, POP7, PPP2R3B, PRAM1, PRKAR1B, PRKCZ, PSD4, PTBP1, PTP4A3, PTPN6, PTPRF, PTPRS, RAB3D, RAP1GAP, RGPD6, RGS10, RPN1, RSL1D1, RTN4RL2, RUNDC3B, SALL1, SH3BP2, SHH, SIX5, SKI, SLA, SLC12A7, SLC25A10, SLC39A13, SLC43A2, SLC5A3, SMIM24, SOX8, SPATC1, SPRTN, SUCLG2, TBC1D16, TBXA2R, TCF7L1, TCF7L2, TENM3, TFAP2C, TG, TLE5, TM2D3, TMEM121B, TMEM259, TNS2, TNS3, TPSG1, TRIM15, TRPS1, TSNARE1, TTC16, TTC34, TTYH3, UNC5A, UNCX, VAX2, WNT5A, ZFP90, ZNF727, ZYX
Column: 13148_2022_1285_MOESM2_ESM.xlsx-Table_S1-Unnamed_10
Caption: sensitively detect as low as 0.001% tumor DNA from a 10 ng DNA mixture [**2**]  Additional file 2. Supplementary tables of the article

Genes (213): A4GALT, ABHD17A, ACSF3, ACTRT2, ADAMTSL2, ADRA2C, AGAP3, AGO2, AIRE, ANKRD11, AP5Z1, ARHGAP9, ARHGEF19, ARID5B, ARRDC2, ASXL2, ATP6V1H, BACH1, BATF, BCAN, BCL11B, BCL3, BIN2, BRSK2, C1orf210, CABIN1, CACNA1A, CACNA1H, CASR, CCDC88C, CCND3, CD320, CDK2AP1, CDR2, CELF5, CELSR1, CFAP46, CHST12, COL18A1, COL23A1, COL6A2, CPA1, CPNE5, CPT1A, CROCC, CTTNBP2, CXorf49B, CYBC1, CYP1B1, CYREN, DCHS2, DDB1, DENND3, DLGAP2, DMD, DUOXA2, EDN3, EFNA2, EFNB1, EIPR1, ENTPD8, EPHA2, ETV7, EXOC3L4, FAAP20, FAM9A, FBXL14, FCGR1A, FERMT3, FGD2, FGD3, FGFRL1, FOXA2, FOXB2, FOXD2, FOXL1, FOXP4, GAGE12J, GAGE2A, GAGE2C, GDI1, GP6, GPR20, GPSM1, GRAMD4, GRIN1, GSDMD, H4C9, HABP4, HEXD, HHEX, HOXA7, HRCT1, HS6ST1, HSH2D, IER5, IFFO1, IL17REL, JAG2, KCNG2, KCNJ12, KCNQ2, KIAA1217, KIF1A, KIF25, KNDC1, L1CAM, LONRF3, LSP1, MAD1L1, MAFA, MAG, MAGED4B, MAN2B1, MAP3K8, MEIS2, METRNL, METTL22, MGAT3, MLNR, MPIG6B, MRTFA, MUC2, MUC5B, MYO9B, MYOG, MYZAP, NAALADL1, NAV1, NFATC1, NIBAN3, NKX2-3, NOC4L, NR2F1, NR2F2, NRROS, OSM, OSR2, OTX1, OXCT2, P2RX1, PDE9A, PDXK, PHYHIP, PICALM, PIP5K1C, PLEC, PLXNB2, PMAIP1, PNMA8B, PON3, POP7, PPP2R3B, PRAM1, PRKAR1B, PRKCZ, PSD4, PTBP1, PTP4A3, PTPN6, PTPRF, PTPRS, RAB3D, RAP1GAP, RGPD6, RGS10, RPN1, RSL1D1, RTN4RL2, RUNDC3B, SALL1, SH3BP2, SHH, SIX5, SKI, SLA, SLC12A7, SLC25A10, SLC39A13, SLC43A2, SLC5A3, SMIM24, SOX8, SPATC1, SPRTN, SUCLG2, TBC1D16, TBXA2R, TCF7L1, TCF7L2, TENM3, TFAP2C, TG, TLE5, TM2D3, TMEM121B, TMEM259, TNS2, TNS3, TPSG1, TRIM15, TRPS1, TSNARE1, TTC16, TTC34, TTYH3, UNC5A, UNCX, VAX2, WNT5A, ZFP90, ZNF727, ZYX
Column: 13148_2022_1285_MOESM2_ESM.xlsx-Table_S1-Unnamed_11
Caption: sensitively detect as low as 0.001% tumor DNA from a 10 ng DNA mixture [**2**]  Additional file 2. Supplementary tables of the article

Genes (199): ABR, ADGRD1, AHCYL2, AHNAK2, AIFM3, AK3, AKIRIN1, ALKAL2, ANKLE2, APCDD1L, ARFGAP2, ASPNAT, ATG101, ATG16L1, ATP8B3, ATXN3, ATXN7L1, B4GALT5, BIRC5, BRCA1, BRSK2, C2CD4C, CADPS, CCDC136, CCDC167, CCDC28A, CDC42EP4, CDH22, CDH4, CDKN2A, CHRNB1, CIPC, CIZ1, CLDN15, CNIH3, COL2A1, CSPP1, CTIF, CYP2F1, DIP2C, EAF1, EFNA2, EN1, FAM3A, FBXO27, FCGR2A, FGFRL1, FHL2, FOXB2, FOXD2, FSCN1, FXR1, GAGE1, GATA6, GH1, GHSR, GLRX3, GPRC5C, GRM7, GRTP1, GSDMD, GSTA4, HLA-E, HMGN2, HOMER3, HOXD12, HS3ST4, HSPB1, IGSF1, IRX1, ITGB1, ITPKB, KIF27, KISS1, KLF2, KLK4, LAPTM5, LIAS, LOC124900467, LRRC32, LRRK1, LRRN4, MC3R, MGAT5B, MGRN1, MICAL3, MRTFA, MSX1, MUC2, MYCN, NADK, NAV1, NBPF4, NCF4, NCOR2, NDUFC1, NEDD9, NEU4, NIBAN3, NLGN1, NLRC3, NPC1, NPIPA3, NR2F2, NRG1, NRN1, NTRK3, NUB1, NXPH1, OCA2, OSR2, OTX1, P3H2, PABPC1, PAQR5, PARVB, PBK, PCDH10, PCDHB7, PCDHGA2, PCDHGA3, PCP4L1, PCSK5, PCYOX1L, PDGFA, PDXK, PDZRN4, PEPD, PHYHIP, PIK3CD, PIM3, PLCXD1, PPP2R3B, PPP2R5C, PRDM14, PRKCB, PRR35, PRRX1, PSAP, PSMB1, PTMA, PTPRS, PVR, RASA3, RCOR2, RHOBTB2, RIMBP3C, RIMS3, RLIM, RNF220, RNPEPL1, RPH3AL, RPN1, RUNX1T1, SARDH, SEC23B, SHOX, SLC25A47, SLC32A1, SLC37A1, SLC41A3, SLC6A6, SMOC2, SNX24, SOX21, SP9, SPAG17, SPATA31A6, SPRTN, STAMBP, STMND1, TAF5L, TATDN2, TBC1D3, TBC1D4, TBR1, TBX4, TENM3, TEX19, THAP8, TIMM13, TMPRSS6, TNS1, TPCN2, TRABD2B, TRIOBP, TTN, TXNDC5, UBQLN2, UBR4, UNCX, VAX2, VPREB1, VWF, ZFP37, ZNF574, ZNF709, ZNF710, ZNF730
Column: 13148_2022_1285_MOESM2_ESM.xlsx-Table_S2-Unnamed_10
Caption: sensitively detect as low as 0.001% tumor DNA from a 10 ng DNA mixture [**2**]  Additional file 2. Supplementary tables of the article

Genes (202): ABR, ADGRD1, AHCYL2, AHNAK2, AIFM3, AK3, AKIRIN1, ALKAL2, ANKLE2, APCDD1L, ARFGAP2, ASPNAT, ATG101, ATG16L1, ATP8B3, ATXN3, ATXN7L1, B4GALT5, BIRC5, BRCA1, BRSK2, C2CD4C, CADPS, CCDC136, CCDC167, CCDC28A, CDC42EP4, CDH22, CDH4, CDKN2A, CHRNB1, CIPC, CIZ1, CLDN15, CNIH3, COL2A1, CSPP1, CTIF, CYP2F1, DIP2C, EAF1, EFNA2, EN1, FAM3A, FAM90A10, FBXO27, FCGR2A, FGFRL1, FHL2, FOXB2, FOXD2, FSCN1, FXR1, GAGE1, GATA6, GH1, GHSR, GLRX3, GPRC5C, GRM7, GRTP1, GSDMD, GSTA4, HLA-E, HMGN2, HOMER3, HOXD12, HS3ST4, HSPB1, IGSF1, IRX1, ITGB1, ITPKB, KIF27, KISS1, KLF2, KLHL23, KLK4, LAPTM5, LIAS, LRRC32, LRRK1, LRRN4, MC3R, MGAT5B, MGRN1, MICAL3, MRTFA, MSX1, MUC2, MYCN, NADK, NAV1, NBPF4, NCF4, NCOR2, NDUFC1, NEDD9, NEU4, NIBAN3, NLGN1, NLRC3, NPC1, NPIPA3, NPIPB3, NR2F2, NRG1, NRN1, NTRK3, NUB1, NXPH1, OCA2, OSR2, OTX1, P3H2, PABPC1, PAQR5, PARVB, PBK, PCDH10, PCDHB7, PCDHGA2, PCDHGA3, PCP4L1, PCSK5, PCYOX1L, PDGFA, PDXK, PDZRN4, PEPD, PHYHIP, PIK3CD, PIM3, PLCXD1, PPP2R3B, PPP2R5C, PRDM14, PRKCB, PRR35, PRRC2B, PRRX1, PSAP, PSMB1, PTMA, PTPRS, PVR, RASA3, RCOR2, RHOBTB2, RIMBP3C, RIMS3, RLIM, RNF220, RNPEPL1, RPH3AL, RPN1, RUNX1T1, SARDH, SEC23B, SHOX, SLC25A47, SLC32A1, SLC37A1, SLC41A3, SLC6A6, SMOC2, SNX24, SOX21, SP9, SPAG17, SPATA31A6, SPRTN, STAMBP, STMND1, TAF5L, TATDN2, TBC1D3, TBC1D4, TBR1, TBX4, TENM3, TEX19, THAP8, TIMM13, TMPRSS6, TNS1, TPCN2, TRABD2B, TRIOBP, TTN, TXNDC5, UBQLN2, UBR4, UNCX, VAX2, VPREB1, VWF, ZFP37, ZNF574, ZNF709, ZNF710, ZNF730
Column: 13148_2022_1285_MOESM2_ESM.xlsx-Table_S2-Unnamed_11
Caption: sensitively detect as low as 0.001% tumor DNA from a 10 ng DNA mixture [**2**]  Additional file 2. Supplementary tables of the article

Genes (9): ASPNAT, CLDN15, GHSR, GSTA4, NADK, NRG1, PDGFA, RUNX1T1, UBQLN2
Column: 13148_2022_1285_MOESM2_ESM.xlsx-Table_S3-Unnamed_8
Caption: sensitively detect as low as 0.001% tumor DNA from a 10 ng DNA mixture [**2**]  Additional file 2. Supplementary tables of the article

Genes (14): DCHS2, FGD3, GPSM1, H4C9, KCNJ12, L1CAM, LSP1, P2RX1, POP7, PSD4, PTPN6, RAP1GAP, SLC25A10, ZNF727
Column: 13148_2022_1285_MOESM2_ESM.xlsx-Table_S4-Unnamed_8
Caption: sensitively detect as low as 0.001% tumor DNA from a 10 ng DNA mixture [**2**]  Additional file 2. Supplementary tables of the article

Paper: PMC9185905
